Source: Rummagene, which extracts columns of genes from supplementary tables. Genes are given as human symbols even where the study used another organism, and not in the table's order.

Genes (6): GAPDH MYL1 TNNC1 TNNC2 TNNI2 TNNT3
Column: pone.0184115.s002.xlsx-Sheet1-Unnamed_2
Caption: the majority of the 10 most highly expressed genes was associated with muscle development (**S2 Table**)  The 10 highest expression genes in muscles of AA chickens and Gushi chickens.(XLSX)  Click here for additional data file

Genes (1558): A4GALT ABCA2 ABCB8 ABCB9 ABHD1 ABHD14B ABHD17C ABI2 ABLIM3 ABRACL ABTB1 ACACB ACAD8 ACER2 ACKR2 ACKR4 ACOD1 ACOT11 ACP1 ACSL4 ACTC1 ACTG1 ADA ADAM12 ADAMTS18 ADAMTS19 ADAMTS20 ADAMTS5 ADAMTSL2 ADAMTSL5 ADAP2 ADCY7 ADGRA2 ADGRD2 ADGRG6 ADHFE1 ADISSP ADORA2B ADPRHL1 ADRB2 AGMO AGPAT4 AGXT2 AHCY AHCYL2 AHDC1 AIG1 AKAIN1 AKR1D1 ALDH1A2 ALDH1A3 ALDH4A1 ALDH7A1 ALDOB ALG5 ALPK3 AMER3 AMN AMOTL1 AMPH AMT ANAPC2 ANGPT1 ANGPT2 ANGPT4 ANGPTL1 ANGPTL2 ANKH ANKRD2 ANKS1B ANO4 ANPEP ANTXR1 ANXA1 ANXA2 ANXA5 AP1AR AP2S1 AP5S1 AP5Z1 APBA3 APH1A APLP2 APMAP APOD APOLD1 APPL2 AR ARAP2 ARHGAP12 ARHGAP15 ARHGAP35 ARHGEF11 ARHGEF16 ARHGEF37 ARID5B ARL6 ARPC3 ARRDC2 AS3MT ASAH1 ASB1 ASB10 ASB16 ASPA ASPG ASPM ASPN ASS1 ATAD5 ATF4 ATIC ATP10D ATP2A2 ATP2C2 ATP5F1B ATP5F1D ATP5IF1 ATP6V0D1 ATP6V0D2 ATP6V1C2 ATP6V1G3 ATXN1L AURKA AVPR2 AXDND1 B2M B3GALT5 B3GNT5 B4GALT6 BAHD1 BANF1 BATF3 BCAR1 BCHE BCL6 BCL7A BCL7B BCL9L BCO1 BCORL1 BDH2 BEAN1 BHLHE40 BICC1 BLNK BLTP2 BLVRA BMP4 BMPER BNC2 BRD2 BRK1 BRPF1 BTC BTG2 BUB1 BUB1B C10orf71 C11orf96 C12orf57 C12orf75 C17orf58 C1D C1QB C1QC C1QTNF2 C1QTNF5 C1QTNF7 C1QTNF8 C1S C22orf39 C2orf76 C3 C3AR1 C7 C9orf78 C9orf85 CA12 CA9 CAB39L CACNA2D2 CALCR CAMK1 CAMK1D CAMK1G CAMSAP1 CAND2 CAPN1 CAPN2 CAPN6 CAPS2 CARD11 CARMIL2 CASP2 CASP7 CASTOR1 CASZ1 CBFB CCDC125 CCDC148 CCDC170 CCDC181 CCDC61 CCDC66 CCDC80 CCDC88A CCDC91 CCDC92 CCDC97 CCL5 CCM2 CCN2 CCN4 CCNB2 CCNI CCR5 CD109 CD274 CD28 CD2AP CD82 CD83 CD86 CD9 CD93 CD99 CDC37L1 CDC42SE1 CDC45 CDC7 CDCA7 CDCA7L CDH6 CDH7 CDIP1 CDK1 CDK14 CDK2 CDK5R1 CDKN1A CDKN2A CDKN2C CDO1 CDR2 CDYL CEBPD CEMIP CENPF CENPK CENPN CENPW CEP128 CEP135 CEP162 CEP55 CEP57L1 CEP83 CEP85 CERS2 CETP CFAP100 CFAP97D1 CH25H CHAC1 CHAMP1 CHCHD10 CHDH CHID1 CHKA CHL1 CHM CHN2 CHODL CHRNA6 CHRNA9 CHRND CIB1 CIDEA CIITA CIP2A CIRBP CISH CIT CITED4 CKAP4 CLDN5 CLIC5 CLMP CLN6 CLPP CLTRN CLU CNDP2 CNGA3 CNKSR1 CNKSR2 CNN1 CNRIP1 CNTN1 COA3 COL12A1 COL14A1 COL19A1 COL20A1 COL21A1 COL22A1 COL28A1 COL4A5 COL4A6 COL8A1 COLEC10 COLEC12 COMMD3 COMP COMT COQ9 CORO6 COTL1 COX14 COX15 COX5A COX5B COX7A2 CPAMD8 CPE CPM CRB2 CREB5 CREBBP CREBZF CRELD2 CRHR2 CRIP2 CRISPLD2 CRTAM CRTAP CS CSF1R CSMD1 CSMD2 CSRP2 CSRP3 CSTA CTDNEP1 CTDSP1 CTIF CTNND2 CTSH CTSS CTSZ CXCL14 CXCR4 CYB561A3 CYBB CYRIA CYTH4 DACT1 DACT2 DAD1 DAGLA DCDC2 DCLK1 DCLK3 DCTD DCTN2 DCUN1D5 DCX DDHD1 DDIT4 DDRGK1 DDX24 DEF8 DENND4A DENND6B DEPDC7 DEPTOR DES DGKZ DGLUCY DHRS7 DHRS7C DIAPH3 DIO2 DIPK1C DKK2 DMGDH DNA2 DNAAF6 DNAH5 DNAH7 DNAJB2 DNAJB5 DNAJC24 DNAJC5G DNAJC6 DNAJC9 DNASE2B DNMT3A DOCK10 DOCK2 DOHH DOK3 DOK5 DPF2 DPH1 DPP4 DPP6 DPT DPYSL3 DQX1 DRAM1 DSG2 DUSP26 DUSP8 DVL1 DYNC2LI1 DYSF E2F3 EBF1 ECH1 ECHS1 ECSIT EFNB1 EFNB2 EGFL6 EGFLAM EHHADH EIF1 EIF4EBP1 EIF4G1 ELOF1 EME1 EMILIN2 EMP1 ENG ENTPD6 ENY2 EPB41L3 EPHB6 EPHX2 EPSTI1 ERBB2 ERBB4 ERCC6L ERI3 ERMP1 ERN2 ERP29 ESAM ESF1 ETFRF1 ETV5 EVL EXO1 EXTL1 EYA2 EZH2 F10 F13A1 F8 FABP5 FAM120B FAM13A FAM219A FAM222B FAM43A FAM53B FAM78A FAM78B FAP FARSA FASTK FBLN7 FBN1 FBN2 FBRSL1 FBXL14 FBXL15 FBXL20 FBXO30 FBXO42 FBXW4 FEZ1 FGF1 FGF18 FGF4 FGFR2 FGL1 FGL2 FHIP1B FHL2 FHL5 FHOD1 FHOD3 FKBP1B FLAD1 FLII FLT3 FLVCR1 FMC1 FMR1 FNDC1 FNIP1 FOS FOXG1 FOXO4 FOXRED1 FRAS1 FRMD3 FRMD5 FRRS1L FRZB FSHR FST FSTL1 FUCA2 FURIN FYB1 FZD2 FZD7 FZD8 FZD9 G2E3 GABARAP GABARAPL1 GADD45A GADD45G GALC GALM GALNT7 GAMT GAR1 GAS2 GATAD2B GATM GBGT1 GCAT GCG GCH1 GCNT4 GCNT7 GFOD1 GFRA1 GGH GIN1 GINM1 GIT1 GJA9 GJD2 GKAP1 GLIPR2 GLT8D2 GLUL GMEB2 GMNN GNAI1 GNAZ GNB5 GNGT1 GNMT GP5 GPM6A GPR137C GPR141 GPR160 GPR34 GPR39 GPR65 GPT2 GPX3 GPX7 GPX8 GRAMD2A GREM2 GRHL2 GRIN2C GRK2 GRK4 GSTZ1 GTF2IRD1 GTF3C2 GTF3C6 GTPBP10 GTPBP4 GTSF1 GUCD1 GYPC GZMA H2AZ2 H4C8 HABP4 HACD1 HACD4 HDAC8 HDAC9 HDC HDDC2 HDIP1 HEBP1 HEPH HEXIM1 HGF HINT2 HIVEP3 HMCES HMGA1 HMGB2 HMMR HMOX1 HOXB4 HPGD HPSE2 HRH4 HS3ST1 HSBP1L1 HSP90B1 HSPB1 HSPBP1 HTRA1 HTRA3 HYAL2 HYAL3 HYDIN HYLS1 ICA1 ICOS ID2 IFIH1 IFNAR1 IFNLR1 IFT20 IFT43 IFT56 IFT81 IFTAP IGF1 IGF2BP1 IGF2BP3 IGFBP3 IGSF6 IKZF1 IKZF4 IL13RA2 IL17D IL17RD IL18R1 IL20RA IL21R IL31RA IL33R IL7R ILF3 IMPA1 IMPA2 INSC INSR INSYN1 IP6K2 IPCEF1 IPO13 IRAG1 IRF2BP2 IRF2BPL IRF6 IRS1 IRS2 ISYNA1 ITGA2 ITGA4 ITGA8 ITGB1 ITGB2 ITGB4 ITGBL1 ITPRIPL2 JAK3 JAM2 JCHAIN JMJD7 JUND KANSL1 KAT5 KCNA7 KCNE3 KCNH7 KCNJ12 KCNK2 KCNMB1 KCNN1 KCNQ5 KCNT1 KCNT2 KCTD20 KEAP1 KHDRBS2 KIAA1217 KIAA1328 KIAA1958 KIF15 KIF18A KIF20A KIF23 KIF24 KIF9 KIFC3 KLF6 KLHL25 KLHL29 KLHL33 KNTC1 KPNA2 KPNA3 KPTN KY LAMB2 LAMTOR1 LAMTOR2 LARGE2 LARP1 LCAT LCK LCP1 LCP2 LDHB LDHD LDLRAD1 LGALS1 LGALS3 LGMN LIMA1 LIPG LIPH LIPI LLGL1 LLPH LMBRD1 LMNB1 LMOD2 LNPK LPCAT1 LPL LRATD2 LRP1B LRRC17 LRRC20 LRRC4C LRRTM4 LSAMP LSM12 LSM6 LSP1 LSS LTBP1 LUM LVRN LXN LY86 LY96 LYN LYPLAL1 LYVE1 LZTS2 MAF1 MAFB MAK16 MAMDC2 MAN1A1 MAN2A2 MAP3K1 MAP3K7CL MAPK12 MAPKAPK3 MAPT MARCKS MARCO MARS2 MAT1A MB MBD5 MBNL1 MBOAT1 MCAM MCF2L2 MCM3 MCM9 MCPH1 MCRIP1 MCRS1 MCTP1 MCTP2 MCUB MEA1 MED1 MED13 MED19 MELK METRNL METTL21C MFAP1 MFGE8 MGP MID1IP1 MIDN MIEF1 MIEF2 MINDY1 MINPP1 MIX23 MIXL1 MKNK2 MKX MLF1 MLLT6 MMD2 MMEL1 MMP15 MMP16 MMP23B MMP27 MMRN1 MOGAT1 MOGS MON1A MORN4 MPHOSPH10 MPI MPPE1 MPRIP MPZL2 MRI1 MRPL17 MRPL2 MRPS12 MRTFA MSS51 MT-ATP8 MT-CO1 MT-CO2 MT-CO3 MT-CYB MT-ND1 MT-ND2 MT-ND3 MT-ND4 MT-ND4L MT-ND5 MT-ND6 MTFP1 MTFR2 MTMR11 MXD1 MXRA5 MXRA7 MYB MYBPC3 MYDGF MYF6 MYH13 MYH15 MYH7B MYL10 MYL3 MYL6 MYLK3 MYO16 MYO18A MYO1G MYO5A MYO6 MYO7B MYOC MYOCD MYOM3 MYOZ2 NACC2 NADK NAGLU NALCN NAP1L1 NAPA NAPB NATD1 NCALD NCAM1 NCAPG NCAPG2 NCF1 NCF4 NCOA1 NDC80 NDUFAF8 NDUFB2 NDUFB6 NDUFB7 NDUFS2 NDUFS7 NDUFV1 NECTIN1 NECTIN3 NEK3 NELL2 NEU2 NEURL2 NFASC NFATC1 NFIL3 NFKBIB NHLRC1 NHP2 NHSL1 NIF3L1 NINJ1 NKD1 NKIRAS1 NKIRAS2 NME5 NOP14 NOS1 NOTUM NOX1 NPB NPL NPM1 NPM3 NPR3 NPTN NPTX2 NR2F6 NR4A1 NRG1 NRGN NT5C1A NT5DC1 NT5M NUDT3 NUF2 NUGGC NUSAP1 NXNL2 OASL OAT OBI1 ODF2L OGFRL1 OGG1 OIT3 OLFM3 OPA3 ORC6 OSBP OSBP2 OSBPL3 OSBPL5 OSGEPL1 OSR2 OTUB1 OTUD1 P2RX1 P2RY1 P2RY14 P3H2 P3H4 PACSIN2 PAK5 PALB2 PAMR1 PAOX PAQR8 PARK7 PARP6 PARP9 PARPBP PARS2 PARVB PATL1 PAWR PCDH12 PCDH9 PDAP1 PDCD1LG2 PDCL3 PDE1A PDE4B PDE4C PDE5A PDE7B PDGFD PDGFRB PDIA3 PDK4 PDPR PDRG1 PEBP1 PEF1 PEX7 PFDN4 PFKFB1 PFKFB3 PFKM PGAP2 PGM3 PGM5 PGPEP1 PGPEP1L PHF12 PHKA1 PHKA2 PHOSPHO1 PHPT1 PHYKPL PI15 PI4KB PIEZO2 PIGC PIGM PIGR PIGS PIK3C2B PIK3R6 PIN4 PINK1 PITHD1 PITX2 PKD2 PKIB PKNOX2 PLA2G4A PLA2R1 PLAC9 PLAGL2 PLCD3 PLCH1 PLCXD1 PLEKHD1 PLEKHH1 PLEKHH3 PLEKHM2 PLIN1 PLK1 PLN PLOD2 PLPP6 PLS3 PLXNA2 PLXNA4 PLXNB1 PLXNC1 PM20D2 PMAIP1 PNPLA2 PODN POGLUT3 POLA1 POLH POLN POLR2F POLR3H POLR3K POPDC2 POSTN PPARG PPARGC1B PPDPF PPIL1 PPIL4 PPP1R27 PPP1R3D PPP1R3E PPP1R7 PPP2R2C PPT1 PPTC7 PRDM4 PRDM5 PRDX1 PRDX6 PREB PREX1 PRKAG1 PRKAR2B PRKCD PRKCH PRKG2 PRKX PROKR2 PRPF38B PRR5 PRRG4 PRTG PSD PSMD2 PSMD3 PSTPIP1 PTGFRN PTGS1 PTGS2 PTN PTP4A1 PTPMT1 PTPN3 PTPN6 PTPRC PTPRD PTPRJ PTRH2 PTX3 PURB PVALB PXYLP1 PYM1 PYROXD1 QSER1 QSOX1 RAB13 RAB31 RAB32 RAB5B RAC2 RACGAP1 RAD54L2 RAI1 RAI14 RAPGEF3 RAPGEF4 RARA RARRES1 RASGEF1A RASL12 RASSF1 RASSF5 RASSF9 RBBP8 RBM15 RBM38 RBM41 RBM43 RBM47 RBMS2 RBP7 RBPJ RBX1 RC3H1 RCAN1 RCN1 RCN2 RDH5 RDM1 REM1 RERG RFC3 RFLNB RFTN1 RFTN2 RFX7 RGS1 RGS10 RGS11 RGS16 RGS18 RGS7BP RHBDF2 RHOBTB3 RHPN1 RIC3 RIMKLB RNASEL RNF123 RNF150 RNF215 RNF41 RNLS RNPEPL1 ROBO2 ROCK1 ROCK2 RPF2 RPL14 RPL21 RPL22L1 RPL23A RPL27 RPL31 RPL34 RPL37 RPL37A RPL38 RPL5 RPL6 RPL9 RPRD2 RPS24 RPS25 RPS27 RPS28 RPS29 RPS7 RPUSD1 RRM2 RRS1 RSAD2 RTN4RL1 RUNX1 RUSC2 RXFP1 RXFP3 S100A13 S100A6 SACS SAMD11 SAMD12 SAMD4B SAMSN1 SAT1 SAXO1 SAYSD1 SC5D SCAMP3 SCG2 SCG3 SCG5 SCIN SCN4A SCN4B SCN5A SCNM1 SCNN1G SCUBE1 SDF2L1 SDK1 SEC11A SEC11C SELENOH SELENOP SELENOW SEMA3A SEMA3D SEMA3E SEMA3F SEMA3G SEMA6C SEMA7A SERINC4 SERP1 SERPINE2 SERPINI1 SESN1 SETD2 SFRP1 SFRP2 SFRP4 SFXN3 SFXN5 SGK3 SH2B2 SH3GL3 SHCBP1 SHQ1 SHROOM4 SIL1 SIM2 SIRT5 SIX2 SIX4 SKIC2 SLBP SLC12A7 SLC16A1 SLC16A10 SLC16A2 SLC16A7 SLC1A2 SLC24A2 SLC24A4 SLC25A11 SLC25A22 SLC25A25 SLC25A30 SLC25A34 SLC25A39 SLC25A42 SLC25A44 SLC25A47 SLC26A2 SLC27A6 SLC29A1 SLC31A2 SLC35A4 SLC35F2 SLC35F3 SLC38A2 SLC38A3 SLC38A4 SLC39A1 SLC39A3 SLC44A1 SLC4A2 SLC4A4 SLC4A7 SLC5A6 SLC61A1 SLC6A14 SLC6A6 SLC7A11 SLC7A9 SLC8A1 SLC8A3 SLC9A2 SLC9A9 SLIT1 SLIT3 SMAP1 SMC2 SMC4 SMG5 SMIM3 SMIM8 SMO SMOC2 SMOX SMPD1 SMPX SNAPIN SNRNP200 SNRNP48 SNTA1 SNTB1 SNX21 SNX33 SNX7 SOBP SOS1 SOS2 SOX10 SP2 SPATA20 SPATA2L SPATA7 SPC25 SPCS2 SPEF2 SPEN SPI1 SPON1 SPRED1 SPRY3 SPTB SPX SREBF1 SREK1IP1 SRF SRI SRM SRPX SSH2 SSTR2 SSX2IP ST3GAL1 ST8SIA2 ST8SIA4 ST8SIA6 STAP1 STARD3NL STARD8 STAT1 STAT5B STING1 STK16 STK17A STK17B STN1 STS STXBP6 SUGCT SULF2 SULT6B1 SUOX SYDE1 SYK SYNGR2 SYPL1 SYT12 SYTL3 TAB3 TACC3 TALDO1 TARBP2 TARS2 TBC1D16 TBXAS1 TCF15 TDRKH TEKT1 TENM1 TENT5B TES TESK1 TET2 TET3 TFCP2L1 TFEC TGFB1 TGFBR2 TGFBR3 TGM4 THAP7 THBD THBS1 THBS4 THRA THSD4 TIGD3 TIMM10B TIMP4 TINAGL1 TK1 TKFC TLCD1 TLL1 TLR3 TLR4 TLR7 TMBIM1 TMCO6 TMED3 TMEM119 TMEM123 TMEM141 TMEM14A TMEM150C TMEM167B TMEM184B TMEM214 TMEM223 TMEM229B TMEM230 TMEM37 TMEM50B TMEM53 TMEM79 TMEM80 TMOD1 TMOD3 TMOD4 TMUB1 TNC TNFRSF19 TNIP1 TNK2 TNNI1 TNPO3 TOB1 TOMM22 TOMM40L TOP2A TP53RK TPM2 TPPP3 TPST2 TRABD2B TRAF5 TRAFD1 TRAIP TRAT1 TRIB1 TRIL TRIM25 TRIM3 TRIM36 TRIM54 TRIM62 TRMT10A TRPC3 TRPC6 TRPM1 TRPV2 TSPAN18 TSPO2 TTC39A TTF2 TTPA TUBA1C TUBAL3 TUBB6 TWNK TWSG1 TXNDC12 TYMS TYSND1 UAP1L1 UBALD1 UBE2E3 UBE2S UBQLN4 UBR4 UBTD1 UBXN10 UBXN2B UCK2 UFC1 UGDH UHRF1 ULK2 UQCRB USF1 USP19 UTS2R VAT1L VAV3 VCAN VDR VEGFA VEZF1 VGLL2 VIPR2 VMP1 VPS16 VPS37C VPS51 VRK1 VSNL1 WDFY4 WDR24 WDR55 WDR6 WDR83 WDTC1 WFIKKN2 WHR1 WIPF2 WNK1 XDH XKR8 XRCC5 YBEY ZAR1L ZBTB16 ZBTB18 ZBTB25 ZBTB39 ZBTB42 ZBTB45 ZBTB46 ZC3H10 ZCCHC14 ZDHHC23 ZFPM2 ZNF142 ZNF282 ZNF319 ZNF335 ZNF385B ZNF385D ZNF609 ZNF687 ZNF710 ZNFX1 ZNRF1
Column: pone.0184115.s003.xlsx-Sheet1-Unnamed_1
Caption: Gushi chickens compared with AA broilers. Among the significant DEGs, 1649 had annotated information (**S3 Table**)  The different expression genes in muscles of AA chickens and Gushi chickens.(XLSX)  Click here for additional data file

Genes (15): ACTC1 C22orf39 COX5B CSRP3 MT-ND4L MYBPC3 MYH15 MYL10 MYL3 MYOM3 MYOZ2 NDUFAF8 RBP7 SUOX TNNI1
Column: pone.0184115.s004.xlsx-Sheet1-Unnamed_1
Caption: 913 downregulated and 736 upregulated genes in Gushi chickens compared with AA broilers. The **S4 Table**  The top 20 upregulated and downregulated genes in muscles of Gushi chickens compared with AA chickens.(XLSX)  Click here for additional data file

Genes (15): ACTA1 ACTC1 APOBEC2 CA3 CREBBP FABP4 FABP5 GHR HACD1 LRP1 MYOCD TMOD4 TNNC1 TPM2 VGLL2
Column: pone.0184115.s001.docx-0-Gene
Caption: s; and extension at 72°C for 10 min. The primers are shown in the **S1 Table**  Specific primers used for qRT-PCR validation.(DOCX)  Click here for additional data file

Paper: PMC5581173
